Paper: PMC6933721
Source: Rummagene, which extracts columns of genes from supplementary tables. Genes are given as human symbols even where the study used another organism, and not in the table's order.

Column: 12958_2019_556_MOESM2_ESM.xlsx-Sheet1-GeneSymbol
Caption: correlations between KEGG pathway gene expression and promoter methylation sites. A total of 184 (18.**2**)  Additional file 2: Table S2. Identification of key epigenetics driven genes in GDM. A total of 242 methylation sites were significantly negatively correlated with their promoter region methylation
Genes (184): ABL1 ACTB AKT1 ATM ATP6V0A1 ATP6V0D2 ATP6V1H BCAR1 BCL2 BCL2L1 BMP3 CAMK2D CAMK2G CASP10 CCND2 CD55 CDKN1A CDKN2C CEBPG CREB1 CRKL CSF1R CX3CR1 CXCL3 CXCL8 DNAJC3 EDAR EIF2AK2 EIF2S1 EIF4EBP1 ENTPD3 FAS FDPS FLT1 FOXO3 FYN GADD45G GNAI2 GRK6 HES1 HLA-A HLA-DMA HLA-DMB HLA-DOA HLA-DPB1 HLA-DQB1 HLA-DRA HLA-DRB1 HLA-E HRAS HSPA1A HSPA8 HSPA9 IFNGR1 IFNGR2 IL10RB IL17RB IL1R2 IL27RA IL6R LAMC1 LGMN LTB LYN MAD2L1 MAP2K6 MAP3K1 MAP3K14 MAP3K7 MAP3K8 MAPK12 MAPK13 MAPK14 MAPK3 MYD88 NFATC3 NFKB1 NFKB2 NFYA NLGN2 NOTCH1 NTNG1 PAK1 PIK3R2 PIK3R3 PPIF PPP1CA PPP3CC PRKCD PTEN PTGS2 RAC2 RAE1 RASGRP2 RFX5 RFXAP RIPK1 RIPK2 ROCK2 RORA RUNX1 RUNX3 SH3BP2 SHC4 SOS1 SRSF2 SRSF5 SRSF6 STAT1 STAT5B TCIRG1 TNFSF13B TP53 TRADD TUBB TUBB2A VEGFA ZFP69B ZIK1 ZNF107 ZNF135 ZNF155 ZNF17 ZNF189 ZNF195 ZNF20 ZNF200 ZNF211 ZNF225 ZNF229 ZNF230 ZNF234 ZNF248 ZNF267 ZNF268 ZNF283 ZNF316 ZNF343 ZNF398 ZNF416 ZNF418 ZNF426 ZNF432 ZNF436 ZNF45 ZNF460 ZNF471 ZNF473 ZNF514 ZNF551 ZNF554 ZNF559 ZNF560 ZNF563 ZNF569 ZNF57 ZNF577 ZNF582 ZNF584 ZNF585B ZNF606 ZNF611 ZNF620 ZNF623 ZNF624 ZNF662 ZNF667 ZNF708 ZNF709 ZNF730 ZNF749 ZNF764 ZNF77 ZNF778 ZNF8 ZNF829 ZNF83 ZNF846 ZNF860 ZNF875 ZNF878 ZNF879 ZNF891 ZSCAN32
